Paper: PMC11780525
Gene lists read by software from the paper's tables and supplementary files (Rummagene). Names were converted to human gene symbols, whatever the organism studied; row order is not kept.

Column: thnov15p1914s2.xlsx-sheet-Table_1_Differentially_expressed_genes_DEG_after_overexpression_of_LETMD1_in_human_beige_adipocytes_DEGs_were_defined_as_fold_change_FC_2_or_0_5_and_p_value_0_05
Genes (854): SPP1, ART4, RAB7B, NKX2-3, AGRN, ISLR, SYT1, KITLG, HSD3B1, LGALS14, TWIST2, SUSD4, FAAP20, METRNL, RPL10L, RIPOR2, DPYS, GCM1, RGS17, ULBP2, NUBP2, PLA2G12B, AK5, ABCG1, EPHA3, SLC9B1, HABP2, RASSF7, SOCS1, GRTP1, MTTP, CRIP2, PRR5, CDC42EP1, RASGRF2, STEAP1, SYCE1, HSD17B14, ATP8B4, ARHGAP45, NOXA1, ADGRL4, CEP170B, PIDD1, PKHD1L1, PDLIM2, HOXD11, FBXL8, NIPAL4, IGSF10, COL2A1, LGALS16, HSD17B2, PRR15, RSPO4, HOXA10, CEACAM6, ENG, ITGB8, SUSD3, PGC, CYP4F22, RGS19, LRP3, NTNG1, TDRD1, CLDN18, STS, CDKN1C, NUTM2A, ANXA8L1, GATA2, PYROXD2, CAPN15, CLDN11, CXCR6, F2, NPTX2, ARMC5, ANGPT2, TMEM225B, NDUFS7, AQP4, TRIM7, BORCS8-MEF2B, LCT, TMEM255A, PIEZO1, MCHR1, CEP131, GFRA1, LAMA5, NPY, RNF126, ESPN, CAMK1G, MICALL2, NCOR2, ANPEP, SLC16A13, PAPPA2, PGLYRP4, NDOR1, TRIM6-TRIM34, SULT2A1, RGN, CEBPD, RIN1, C1orf105, GJB2, EDNRB, CASQ2, RABEP2, REX1BD, ZNF724, LY6D, RSPH9, NTHL1, TSC22D4, GNA11, AGR2, GABRQ, HNF1B, LRRC19, SYNPR, PGF, PRND, TP53I13, DEFB1, NR4A1, RANBP3L, APLNR, HDGFL1, PDZK1, IGFN1, ANKS1A, KCP, ACTC1, PLAAT4, UPK1B, APOA2, HBG2, VXN, OR5H1, CD7, DOHH, FUT9, ULK1, SLC7A4, CHPF, ISYNA1, SLC75A1, HPSE2, GPRIN3, LEAP2, PHOSPHO1, PCK1, IGFBPL1, TRIM43, EXOSC4, PGM5, PTPRT, MIB2, PDGFD, HSD17B1, MAOB, SERPINB2, GPSM1, NME3, CDH5, HTRA3, SMLR1, TF, SEMA3D, WFS1, TELO2, EPHA4, PHLDA2, BTLA, ATAD3A, H2AX, MEGF6, SSTR1, HMOX1, HOXC5, ANKRD55, CRYM, GIPC2, ZNF469, CSPG4, RARRES2, RYR2, SLC30A10, NKAIN4, BRINP2, ENKD1, GALNT16, OTX2, ANKRD33, PPDPF, EYA2, COL27A1, COL6A3, MISP, NPIPA7, SPSB3, LAMA4, GABRA3, FBLN7, TSSC4, FOXA1, EXD3, SCNN1D, CTHRC1, IGFBP5, GNG8, ANGPTL4, DACH1, SLC38A10, MMP9, TECPR1, XPNPEP2, CSF2RA, SYNPO2, FYB2, COMP, PCDHGA3, HEXD, SLC40A1, ADAM18, BCAN, DIO1, ATP10B, CORO7-PAM16, LGALS2, A1BG, ST6GALNAC1, CADM3, ATP7B, HAVCR1, CP, HTR7, VASN, TGFB2, MYO15B, C1orf116, CPTP, SLC2A2, MMP28, GFRA3, ABCB8, CNTFR, SLC16A11, PRDM14, SLCO4A1, NRXN1, COL19A1, SMTNL2, ZNF414, LIX1, CDT1, FABP1, SLN, NFAM1, COL7A1, ENPEP, PLA2G4F, EDN3, LMF2, SLC4A3, ACADS, CFTR, NXPH3, ARHGAP4, POLD4, CSH1, AQP1, PTRHD1, ABHD17A, RPUSD1, NOP53, ADGRG7, LYNX1, COMMD3-BMI1, ERVFRD-1, LRFN1, CLDN3, KCNH8, TJP3, CDK15, MYADM, AKR1C2, SYNPO, FAM43A, GRM4, FAM3A, PEX5L, SPON1, HOXB7, HTR1D, PLEC, KDM4B, ADAMTSL2, CYP4X1, NECAB3, SCAND1, DUOXA1, TMUB1, TSPAN15, ST8SIA3, CSH2, CROCC, TTR, ZNF524, DPEP2, TCIRG1, PLEKHF1, SULT1C2, CRACR2B, RBM38, IGSF5, RBBP8NL, KCNMA1, APOE, MAGEA6, KLHL41, PRG4, PCDHA2, ADAMTS5, H2AJ, APELA, ANKS4B, AMH, MTSS2, PRDM1, C8B, LYRM9, TRPV2, TFCP2L1, HAND2, ANO9, SPOCD1, HNF4A, KHDC3L, ERVW-1, NPAS3, CCDC85B, DVL1, CTSE, OPLAH, SBNO2, FOS, DHRS13, DAB1, JUNB, GSDMD, IGF2, NOS3, GBP6, GLIPR2, MAP1S, MBL2, THSD4, CCL5, CILP2, GUCY2C, C21orf58, LTBP4, TSNARE1, DNAH5, TAFA4, RPL36A-HNRNPH2, CILP, IL2RB, TAS1R3, DLGAP2, SIX5, MBD3, COLEC10, SYTL2, CHTF18, FOLR1, ATP6V1C2, PLEKHA4, PCDHAC1, BEX5, ECI1, RASGRP3, EGFL6, LYPD1, CLIC5, FGF1, NAPRT, VSTM5, CXCL14, PSG11, CRYGD, IP6K3, CLEC11A, ALDH16A1, ITGA2B, TRIM55, DUOX2, ZNF219, SYT13, DLX4, FGG, TM4SF18, ANXA8, SPNS2, MXD3, CRB2, KRABD1, MTUS2, ACSM3, SRY, TP73, IGSF11, WNT3A, CUBN, NFATC1, COL23A1, CORO7, EPHX3, FABP3, MAP2, RCN3, HAND1, VIPR2, CFAP91, TAC1, SEL1L3, SOX8, ASPHD1, SLC6A1, COL6A1, CDH17, FGB, PLA1A, FOSB, LY6K, TRIM49, ADAM12, HSD11B2, CSNK2A3, RBP7, ESYT3, CTSS, AJM1, TPGS1, ZNF628, ASIC3, SLC43A2, MSX1, HS3ST3A1, ACAP3, C17orf100, KCNB2, FOXC1, EVA1B, SERPINA1, GLI4, OLFM4, XYLB, GPX1, RHBDL1, DLX3, ADAM8, TBX4, LIPH, SLC13A4, ATG2A, GLYATL2, ADAM33, ABHD8, GATA3, INF2, MRGPRF, CPLX1, PLA2G4B, TREM1, AP5Z1, ADCY10, PPP1R14C, SCEL, MZT2B, ABTB1, FOXQ1, SLC13A5, TRIM49D1, NFASC, PPP1R1B, PDK4, ENTPD8, AHDC1, FOXO4, BAHCC1, AKR1D1, PNCK, PGBD5, ATG9B, EMILIN1, FAM221A, PITX1, ECSCR, BIRC7, PCSK4, HAP1, GJA5, GREM2, ABHD14A, SIRT6, BARX2, MEP1A, IFI6, AQP3, NLRP4, CLDN19, LIME1, CIMAP1B, PAGE4, PCLAF, DPPA2, GPX2, LGI1, RSPO2, RTN4R, VSIG2, COL4A4, PRICKLE4, COL9A2, IL1RAPL1, SLC22A7, DDI2, TNFRSF1B, WDR18, CHST1, JOSD2, RTN2, CA3, KHDRBS2, TEDC2, GJB1, OLFML2A, HBE1, ISG15, RBM46, E4F1, STK32B, BOLA2, UGT3A1, DPPA5, SERPINB3, SPHK2, CCR1, TCF21, ALPG, ADGRB2, APLN, MEDAG, ITIH4, PPARGC1A, NEGR1, CCDC184, ERVV-2, SHH, ISX, GDF15, COL6A2, TMEM176B, SLC15A1, POLD1, BCAR1, ALKBH7, CYP11A1, NPY1R, CAVIN3, TPRN, TNNI1, MRPL41, KRT23, SOX15, PECAM1, RAMP1, SIVA1, EPS8L2, PLVAP, ENDOU, HPGD, BCAM, PKD1, GLYCTK, HDAC10, DRD4, ZEB1, IGFLR1, DAZ3, ANKRD2, CACNA1H, BRF1, MMP23B, RAB43, GATM, SOSTDC1, TSHZ2, ZFPM1, NR5A2, ATP12A, MED16, LINGO2, DIO3, FBXW5, COL4A3, EFNB1, LMCD1, NMUR1, INHA, SLC39A5, CRB3, FIBIN, IRF7, NOG, ARHGAP40, ZNF579, PIGQ, ALOX15, RAVER1, HOXA11, NRK, OGN, AMBP, SSBP4, FASN, CYP19A1, SYTL1, C7, STRA6, STAT4, MROH1, PLSCR5, RGS16, CCDC183, BSG, MACROD1, IER2, EGFL7, SLC7A14, PSCA, SCRIB, GPR183, SLC51B, FUZ, ZNF750, CRHBP, CEBPA, EDA, PTN, SULT1A4, CLDN4, OSBPL5, RBP2, NOD2, CYGB, C1orf159, HLA-DPA1, GPR78, CREB3L3, APOBR, TCL1B, IRX4, DACT2, RBP4, LAMC3, COL18A1, PANX2, AFP, TYMP, P2RY6, RIMKLA, NELL1, APOM, ESM1, DDX43, TINAGL1, IL33R, CXXC4, FBLN1, UBD, PRR5-ARHGAP8, CAPS, GRIN3B, CHI3L1, PDE4A, ATP6V1B1, BDKRB2, PLXNA4, SULT1E1, LRRC32, ITGB4, HOXC8, CSF1R, ZNHIT1, ZNF593, CDH10, TMEM198, TMEM59L, RNF208, RHOT2, STAMBPL1, TUBA3D, MXRA8, A4GALT, PURG, CLIC3, PTCHD1, SPPL2B, PROM2, MAFK, CGA, HMGCS2, BEX1, GADD45G, AGMO, KCNH5, GSTA1, KIAA0319, CHMP6, MCRIP1, FYB1, PWWP2B, CDH6, CYP24A1, ROBO3, CCR7, FAAP100, PUSL1, C8A, COX8A, PSORS1C1, ATP13A4, BAIAP3, SLC22A11, SEMA6D, CCDC106, ADGRL3, PNPLA7, HOXB2, APOC1, SPON2, GPAT3, CCDC152, WNT6, COL9A3, SLC2A4RG, PCSK1N, PCDH20, ANGPT4, CALCRL, HPCAL4, STC1, TREML2, CX3CR1, ENTPD2, SIGIRR, KYNU, COL8A1, NKD2, SLC7A2, BAD, S100A14, EPAS1, ASRGL1, ZYG11A, INSL4, TGFBR3, ISM2, IRF5, HOXB13, SPINK1, APOB, VAV3, GSTA2, TECRL, CCDC30, TRAPPC6A, SOX7, TONSL, UBXN6, RFNG, MUC15, NUPR1, DEPDC7, ASCL5, ERVV-1, INMT, MVD, POLR1G, PRDM6, GBA3, TNS4, SEZ6L, OLFML1, MAMDC4, BBLN, FOXF1, TTYH1, PIN1, PLPPR3, SHC2, BBC3, PIK3AP1, GAS2L1, SLC67A1, MUC19, VWA1, MZT2A, TRIM49C, ENTPD3, DPYD, WDR86, CAPN10, KIF26A, MIIP, PTGFR, TMC5, SLC1A2, UNC93A, ZDHHC12, TNFSF10, EGFLAM, SLC26A3, UBALD1, RRAD, GIPR, SLC45A1, ATP6V0C, IGFBP6, CCNA1, APOC3, SMPX, MIF, MYLK, DPP7, CBR3, SELENOM, DCDC2, CNTN5, MPG, METRN, C1QTNF6, NRN1L, PRKCB, KNDC1, KCNK12
